Gene lists read by software from the paper's tables and supplementary files (Rummagene). Names were converted to human gene symbols, whatever the organism studied; row order is not kept.

Genes (10): CAPN1, VIM, CAST, COL3A1, GAPDH, FN1, ACTA2, COL1A1, TGFB1, CAPN2
Column: ijms-22-05771.nxml--Gene

Paper: PMC8199077
